Paper: PMC6546744 (part 11 of 11)
Gene lists read by software from the paper's tables and supplementary files (Rummagene). Names were converted to human gene symbols, whatever the organism studied; row order is not kept.

Column: 41467_2019_10307_MOESM5_ESM.xlsx-D458andD283-Unnamed_247
Caption: Across both lines, the essential genes exploited by BETi were enriched for members of **3**  Supplementary Data 3
Genes (5): PAM16, SQSTM1, PSMC5, RPS10, SLCO4C1
